Paper: PMC9859278
Gene lists read by software from the paper's tables and supplementary files (Rummagene). Names were converted to human gene symbols, whatever the organism studied; row order is not kept.

Column: genes-14-00187.nxml--Source_Gene_Symbol
Caption: expression levels involved in the network were summarized and statistically analyzed, as shown in **Table 8**  Immune-related circRNA informationNFATC3LOC102189946CR2TXKLOC102180664PLCG2ARHGAP5ARHGAP35PIGRLOC100860813
Genes (7): NFATC3 TXK PIGR ARHGAP35 CR2 ARHGAP5 PLCG2
